Paper: PMC11129464
Source: Rummagene, which extracts columns of genes from supplementary tables. Genes are given as human symbols even where the study used another organism, and not in the table's order.

Column: 12920_2024_1914_MOESM1_ESM.docx-6-UCSC_RefGene_Name
Genes (6): SOCS3, PHOSPHO1, ABCG1, DHCR24, FCMR, BCL3

Column: 12920_2024_1914_MOESM1_ESM.docx-7-UCSC_RefGene_Name
Genes (9): DHCR24, RHOC, RPS6KA2, TRAF1, SOCS3, BCL3, RARA, ABCG1, MBNL1

Column: 12920_2024_1914_MOESM1_ESM.docx-8-UCSC_RefGene_Name
Genes (5): CAMKK1, RNASE1, DHCR24, ABCG1, BCL3

Column: 12920_2024_1914_MOESM1_ESM.docx-9-UCSC_RefGene_Name
Genes (8): RARA, RHOC, SLC7A11, DHCR24, CPT1A, MUC4, MBNL1, ABCG1
